Paper: PMC4677216
Gene lists read by software from the paper's tables and supplementary files (Rummagene). Names were converted to human gene symbols, whatever the organism studied; row order is not kept.

Column: MI2015-121378.nxml--Unnamed_0
Caption: 0.002, and CXCL11 (P = 0.008) were found to be elevated in sarcoidosis patients (**Table 3**)  Comparison of mRNA expression profiles of studied cytokines, chemokines, chemokine receptors, and T-bet between sarcoidosis (S) patients, subdivided according to the outcome after 2-year follow-up (Reg: regression; Prog: progression), and control subjects (C). All the data are presented as Mean Expression Level (95% confidence interval). Results are expressed relative to levels of a housekeeping gene PSMB2. N: number of patients. Bold font indicates significant P value(N = 48)CCL2CCL3CCL4CCL5CCL7CCL8CCL13CCL19CXCL2CXCL3CXCL9CXCL10CXCL11CXCL12CXCL16CCR1CCR2-var.ACCR2-var.BCCR5CXCR3CXCR4CXCR6CXCR7IL2IL2RAIL2RBIL15RAIFNGT-bet
Genes (26): CCL7 IFNG CXCR4 CXCL3 CCL5 CCL2 IL2 CCR1 CXCR3 CXCL9 CCR5 CCL8 IL2RA CCL4 IL15RA CXCL12 CXCL11 IL2RB ACKR3 CXCL10 CCL13 CXCL16 CXCL2 CCL3 CXCR6 CCL19
